Paper: PMC8958071
Gene lists read by software from the paper's tables and supplementary files (Rummagene). Names were converted to human gene symbols, whatever the organism studied; row order is not kept.

Column: OMCL2022-2453617.nxml--Name
Caption: Quantitative PCR Detection System. The primer sequences used for PCR amplification are summarized in **Table 1**  RT-PCR primer sequencesMouseCollagen ICollagen IIIGAPDHND1ND4PDHCSAKGDHCPT1ACOX1TFAMNRF1PGC-1αTRX2SOD2
Genes (10): ACOX1 CS GAPDH MT-ND1 MT-ND4 NRF1 OGDH PDP1 SOD2 TFAM
